Gene lists read by software from the paper's tables and supplementary files (Rummagene). Names were converted to human gene symbols, whatever the organism studied; row order is not kept.

Genes (67): ADH1C, AFG3L2, ATP13A2, ATP1A3, ATP6AP2, ATP7B, ATXN2, CHCHD2, COASY, COMT, CP, CSF1R, CYP27A1, DCTN1, DNAJC13, DNAJC5, DNAJC6, EIF4G1, FBXO7, FTL, FUS, GBA1, GCH1, GIGYF2, GNAL, GRN, HTRA2, LMNB1, LRRK2, MAPT, NOTCH3, OPA1, PANK2, PDGFB, PDGFRB, PINK1, PLA2G6, PODXL, POLG, PRKN, PRKRA, PRNP, PSEN1, PTRHD1, RAB29, RAB39B, SLC16A2, SLC20A2, SLC30A10, SLC39A14, SLC6A3, SMPD1, SNCA, SNCB, SPG11, SPR, SYNJ1, TAF1, TBP, TH, TMEM230, UCHL1, VPS13A, VPS13C, VPS35, WDR45, XPR1
Column: v1.xml-Table_1-GENE

Paper: PMC8633166
